Paper: PMC11913862
Source: Rummagene, which extracts columns of genes from supplementary tables. Genes are given as human symbols even where the study used another organism, and not in the table's order.

Column: Table1.xlsx-annotated_dmr_Tat101_TetOFF-Unnamed_11
Genes (442): ERGIC1 KALRN ETV6 TEKT3 ZNF532 EGLN3 EVPL PPP2R5C MFAP4 MTRR GALNT14 IL18RAP SIAE MLC1 NLRP6 PLEKHH1 SYNJ2 CD1C EGLN1 COX7B2 CA1 NOX5 CDH4 SYT1 RAB26 REG1A TNFSF8 TNIP3 ESR2 CD1D CD3D DOCK10 KCNC2 SLC38A10 AFDN SCARA5 BRINP3 MALRD1 ZNF490 FGD3 PEX5L INPP4B SPTBN2 COBL SPAG4 EPHA10 LIPC RASSF2 DOCK5 PPM1L ADGRE2 CLIC3 TTLL6 PRDM16 CEACAM18 PDE4A PIWIL1 DLGAP2 CCDC152 SYCE3 TIGIT AP2A2 ARHGEF12 FGGY TMEM33 VANGL1 CRELD2 INPP5B SH3BP5 PCNX2 SEL1L2 TNIK FAT1 RMND5A MAGI2 TCF7L2 SHANK2 FGF14 BNC2 CHMP4B MAD1L1 ACP6 DYSF ALPK2 AKAP6 PAPPA RAB27A LSAMP PDE9A ELOVL6 SH3TC2 SLC6A1 LIMD2 GNS PCDH9 ESPN ZNF34 XYLT1 SELENOV CLIP2 BEND7 CTSH EFNB3 VPS37B RAI14 ISOC2 MEF2C SULT2B1 COL9A1 GPSM1 BTNL3 SIGLEC8 PPFIBP2 GRAMD4 TNS3 IL1RAP KIAA1217 CD300LG ADGRG7 BICDL2 TMED3 TRIM29 SYT16 SYN3 PTP4A2 SPMIP2 GSTO2 ZNF19 TC2N ARNT2 VAV2 APP NKAIN2 CCDC88C AGO2 DDB2 CHST11 LZTS1 AGPAT5 CTNNA1 ADARB2 MACROD2 CNTNAP4 SCN5A HSBP1L1 CFAP92 SLC12A6 FAM13C CACNA2D3 SMAD7 SPRED2 KCNJ15 FOXP1 GGT5 FYB1 CLDN3 CELF5 SNAP47 SPATA16 ABLIM3 MAL VPS35L APBB1IP DST ST3GAL3 TBC1D5 GRID1 RAPGEF1 MYEOV OR8H2 RHOH SLCO3A1 DIPK1C ARK2C KCNMA1 CHN2 MKNK2 PDE10A PLXNA2 AUTS2 ZNF251 APLP2 FGFR1 CNNM2 AOC1 SLC8A1 LHFPL6 ABCA4 OR4F6 ASAP2 KHDRBS3 CD4 ZBTB7C PHACTR4 KLHL6 SRGAP1 USP7 SLC35B3 ADGB KSR1 PLEKHG1 MAP7 ZNF442 ENTREP1 DPP10 JAK3 MAML3 OR2W1 BCAT2 ALDH1A2 RFX8 PCCA CTTNBP2 NOL4L CDK6 TRARG1 PLEKHF2 PTCH1 GRIP2 FNBP1 SDK2 KCNQ1 CSMD1 UTRN AGBL1 FHIP2A TIAM1 KCNH4 CYP24A1 ADAM29 TBCD ERI1 PDGFB DAB2IP FMN2 ADCY2 DRC8 SSH2 MARCHF1 TSHZ3 USP10 KLRG2 GALNT2 SLC13A5 ABR ARPP21 SPTBN1 LEMD2 NRXN3 ZFHX3 IRF2BP2 AMBP STK40 ZNF226 BNIP3L RNF187 ZNF461 PPP2R2C RGCC RGR SHROOM3 TENM3 EMCN YBX3 PLEKHH3 SPAG6 PMEPA1 C1orf87 RNF38 ADD1 TSBP1 PADI1 VWF MXRA7 USP43 CDH6 SLC34A2 TNFSF10 SEPTIN10 ABCB1 TMEM247 R3HDM4 ARHGAP26 TET3 SLC7A5 MGRN1 MECOM ADAMTS17 MYO1E RPTOR DUSP8 HABP2 NPAS3 RALGPS2 RASSF8 DCHS2 HHLA1 PRKG1 ROR1 ISYNA1 STOX2 RASA3 CD276 MCC TPRG1 ZNF704 RANBP3 MYLK CTNNBIP1 CD1B CCDC57 PIK3R1 ROBO2 ASAP1 SCIN INPP4A PRICKLE1 LRRC49 MAP2K2 NEDD4L ASS1 GRIK4 CELSR1 CPS1 TMTC2 ZBED4 HDAC4 SCARA3 CRPPA CCDC197 SUGCT NPAS2 ABCA10 LONRF2 RUSC2 RIN3 JAKMIP2 CLDN10 DOHH PHACTR3 CCDC171 STK10 ELMO1 ZFPM2 MUC19 FLOT1 PRKCA DNAJC18 CCDC33 PTPRN2 PLA2G4C ZNF608 TMEM150C NKX3-2 LMTK3 MEAK7 MACF1 CH25H EPHB2 GATB KCNIP4 PTPRJ B3GAT1 TSPAN18 COL13A1 MBP ADCY9 COL21A1 NDUFA10 ADAMTS12 KANSL1 COL4A1 OR8H3 ABCA5 TSHR SMYD3 KRTAP1-4 GNG12 HCN1 PTK2 OSBPL10 VAV3 SERINC5 HOMER2 RERE FHIT PRSS27 COL5A1 MAGI1 TRIO THEMIS TNFRSF21 RNLS CDCP1 OR4C16 CAMTA1 MYO10 SORBS2 SERPINB7 FAT4 DOCK1 CAPN8 RIMS2 MCTP1 CMPK2 PROS1 PIP KCNAB2 SEPTIN9 RAG1 BCHE DNAH1 CFAP77 EVA1A RSAD2 BMPR1B CXXC5 BRDT TECPR2 SPNS2 ADGRL2 ENOX1 KCNT1 MITF C1orf105 RAPGEFL1 UBAC2 DIPK1A PRDM1 RGL3 IGF1R CAMK1G OVOL2 HDAC9 KCNG1 RPS6KA2 DAPK1 ADAM11 ZBP1 LEF1 LRRC25 MGMT

Column: Table3.xlsx-Supplementary_Table_1-Supplementary_Table_3_Differentially_expressed_genes_in_Tat101_vs_TetOFF
Genes (800): JAG1 GPR68 TET1 LSAMP TRIM54 NIPAL2 HSPA1A NR2F2 GALNT7 TLL1 CST7 GOLGA8O AKAP3 PMP22 TANC1 MAP3K5 ZNF473 THBS1 FAM156B MBP UMODL1 ANXA2 SYNC CTBP2 MDFI CYP4F2 TEAD1 ZNF280D NARF TXLNB PRKAR2B GNA11 SH3BGR THRA TMPRSS3 GALNT14 GSTM3 CYP11B1 SPRY4 PDGFA DOCK5 DYSF CRACD AFF2 TFDP2 NQO1 IFTAP PIK3AP1 KIAA1217 NSMF ATRNL1 CD83 NIFK CPT1A SH3RF3 RNLS PRDM16 IL17RE RBM11 SYT1 BCAN GNG12 KLF9 N4BP3 BNIP3L VIPR2 TCF7 CTSG ENPP1 URB1 KMT5C POF1B ANKRD37 ZDHHC11B VIL1 BNIP3 S1PR3 ABCD1 RFX8 PPM1L DOCK4 SPR ATP10D PRTFDC1 AUTS2 OSGIN1 GPAT3 WDFY3 GNA15 ABCB6 ASAP2 HSPA4L TTC7A POPDC1 SSTR3 AP1S2 FHOD3 HMG20B KIAA0319 KLHL29 PLXNB2 TFCP2 ZNF629 ZBTB46 RGMB EML5 NUDT3 FJX1 KLHL3 PCDH9 TNFSF14 UBXN10 SH3RF1 AKT3 NAALAD2 MGAT3 CCNE1 ZNF717 IGSF3 ZNF768 IGF2BP2 SEMA7A CERCAM TRAT1 BEND7 PDK1 SLC44A1 TRIB1 TLR9 PLCH1 FZD3 BSND NKG7 NRN1 HMGB2 CEP128 RGS16 CD1B SIRPA PKN3 MTERF1 CEBPE RAP1GAP ANXA3 EIF1AY ZNF892 TFAP2A NHSL1 PCDHB2 MBOAT2 OR10T2 TRIO KIF5A HRH1 PPFIA4 PRRG2 SAMD13 DNAJC5G TMSB10 ENO2 TBC1D3E ACAA2 TTLL11 CHURC1-FNTB PEAK3 BMP10 FKBP10 SLCO3A1 DPYD PKIA ALDOC FZD2 PGGHG ADCY1 PACSIN1 APBB2 SBK1 SLC44A4 PTPRK CCDC33 SPRED2 CXADR SH3PXD2B ATP8B4 PRSS12 ATP2B1 PWP2 LFNG INSIG1 KHDRBS3 ANK2 RCBTB2 ELFN2 SYT15B ACVR2A MAGEA9B HK2 SPINK2 TOM1L1 OTULINL SYT3 PRDM1 CRYM HSPA6 COL6A2 HDAC9 NKX2-1 MCEMP1 DMBT1 FCGBP AP2A2 PARM1 NLRP3 PREX2 FLT1 CD34 GIPC1 SHROOM3 CNNM1 RORA ZIC5 SIX6 XPNPEP2 SPIRE1 CA11 GSC PGBD5 PDE10A FAM171B KSR2 C12orf75 EVPL NKX3-2 SLC22A17 TMEM185B ABHD16B MACIR BCKDHA EPHA1 TMEM163 C14orf132 ARHGEF12 IL9R FAM117A LTA FAM86B1 PRF1 PLOD3 ARG2 SMIM30 SPSB3 POLR1B ARHGAP39 SELENON PIM1 GSDME C19orf38 MLLT3 TLE1 ANKRD33B TWIST1 SCARA3 ASNS CD1E KIAA1549L MYO18B PTCH1 SCYL1 TOM1L2 BOLA2 CD1C ALCAM PALS2 GABRB2 URGCP-MRPS24 HOXB9 SYNM BHLHE40 ZNF438 SCG2 RPS27 IFI35 FOXD1 PECAM1 EPB41L1 USP17L15 MCAM SLC16A6 SAP30 TENT5A SPATA21 FAM107B DAPK1 S100P FAM81A CCN6 CAPN12 FRMD6 CYP2J2 VPS37D HOXA13 SIX3 NIBAN1 EIF2S3B APOBEC3A TSC22D3 NRP1 GAD1 FZD1 QPRT PFN2 INAFM2 ZNF697 VDR GAS6 FYB1 CLIP3 KIF13A ADM RAB43 INSR PAWR ZNF395 B4GALNT3 FHIT BCHE TPBG TCHH SMC1B TNS1 CBS GPR171 AFDN WNT10B POU3F2 CPXM1 TRIB2 RIPOR2 ERRFI1 PALM2AKAP2 NDRG4 CAMK4 IL4R SLC5A2 PLXND1 ATP5IF1 BCAT1 MAL CD28 SAT2 BBS2 ADARB1 EXTL1 GPR17 IL15RA DSP EPHB4 USP53 XKR9 PPP2R5B KDM3A GCSAM ARHGAP29 CACNA1I SPRY2 CDH12 GLDC DAAM2 PEX5L PYGO1 ECM1 PTPRJ WT1 GPT2 ZFY CD8B ABHD8 B3GAT1 TNFAIP2 EFHD1 PLEK DUOXA1 CROT CBFA2T3 CIDEB CERKL PDIA4 ALDH3A2 F12 GPR27 FXYD2 TCP11L2 IRX3 NINL CCND2 DDIT4 RAI14 RB1 CCNI2 TMCC2 TNFRSF4 RASL10A P2RY13 MAGEA4 ZNF662 NLGN2 FRMPD4 SPEF1 DBNDD1 TMEM200B NAT1 ZC2HC1A CCR9 KLHL35 FCGR2A GPR153 ANKRD62 CPLX1 MISFA ETV5 SLC2A6 CGNL1 KANK1 MATK UPP1 TUBA1C STRA6 SGPP2 DGKG MPPED2 NPL ERICH5 LAPTM4B PSMA8 AVEN PIK3R6 PHACTR2 TMT1A BFSP2 PDE4C MEF2C JUP LGMN RGPD6 GGTA1 DGAT2 SCN3A ONECUT2 ITGB8 CRYAB CPS1 GRIP1 TCF4 CDK14 GOLGA6L4 CR2 NKX2-4 TEX19 DOCK3 ABCG1 TNFRSF8 CYP2U1 NYNRIN DNAJC18 ARHGAP42 TBC1D4 ZNF775 HPSE TNIK LHX2 UGDH PEX39 DLX3 SCN3B EML1 SCRG1 DST SMIM24 ZDHHC14 PCDH12 RAB3A RPP25 UBE2E2 MAP3K21 DAB2 KCNT1 ZNF827 TTC28 STK32B ZNF516 SH3TC1 GSTA4 PPP3CA NEURL1B TENT5C DYNC2I1 NUGGC GIMAP8 EPSTI1 SOX12 ARPP21 GPR146 NGFR DENND2B PFKFB3 ZNF354B DUSP6 GPR162 LIFR ECRG4 TBC1D3C PERP TSHZ3 PRKCH RASSF8 GIMAP4 MNMIP1 ANKZF1 MLC1 SLC7A11 BCL2L2-PABPN1 EFNA3 SUSD4 PLAAT3 CCND1 BRME1 CD40LG CLEC11A RNF208 PCDHGB6 RAG2 COL1A1 TSPEAR CLMN ENTREP3 HSD11B2 RAMACL GPR176 CELSR1 FGD5 PTPRS B4GALT2 SLC27A2 RAD9B HDC PITX1 PRR22 PLXNB3 GTSF1 SAMSN1 LRRD1 ABLIM1 KDM4B HOXA11 TC2N CD9 SLC29A4 DHRS3 ZFHX3 CD93 NEDD9 SEL1L3 BAHCC1 NPIPA8 PLEKHG3 PLEKHG1 HES1 IRX5 ADGRE2 ZNF469 H4C3 USP7 B3GALT5 CD164 ZNF704 NPPC CCR6 STEAP1 PFKFB4 RYR1 NPDC1 FAM162A MFAP3L PNMA3 CHAC1 FAM131B SLC4A4 RGS17 PRKCE DENND2D TMEM150C AMIGO3 KRT73 PCOLCE2 LRP8 PCDHAC1 PDCD4 S100A9 TMEM132D ITGB3 TRIM71 ASIC2 SDK2 CSTA CD1D AS3MT GLI3 P2RY14 MTURN PHLDB2 C1QTNF1 P3H3 CD38 TMEM54 ZNF521 NPIPB2 LGR6 CD37 PRR5-ARHGAP8 ITGA4 ANXA2R ERVH48-1 CRISPLD1 CAMK2N1 CD4 CACNA1A ARHGEF25 AMOTL2 FCHO2 BTBD2 COCH TBC1D9 C11orf21 FILIP1 OGDHL ALDH1A2 NPTXR SLC41A2 NRIP3 GZMA RCOR2 IGFBP7 LSP1 CDKN1A ELL2 HOXC13 TRARG1 JMJD7 SPNS2 DENND5A DPP10 RIMBP2 LGALS1 SEMA6B DPP4 SELENOP DDX25 PLAC8 L3MBTL3 SOX1 BRSK2 PRDX1 PYCR1 CFAP53 SMAD7 FTL CHRNA3 TUBA4A CXCR3 KCNK17 SPART KCNQ3 PCDH10 XBP1 GPRIN3 SLC14A2 LONRF2 ATF7IP2 SLC45A3 CORO7-PAM16 HPGD IL21R STEAP1B EEF1A2 YPEL4 IGSF9B FOXRED2 RAB33A GUCY1A1 PYHIN1 SAMD12 KIFC3 STAT5A DCLK2 WDR54 IGFBPL1 YAP1 LAYN CLU AMPD3 MKNK2 C1RL JAKMIP1 FILIP1L NPAS2 CYRIA BEND6 CACHD1 ESPN HCAR1 GLCCI1 CCL1 TMEM92 PBLD GPR52 SNAPC3 LACTB2 MXI1 MMP15 TIMP2 CHST2 ZNF250 ETV1 KBTBD8 SHOX2 BLK RBPMS2 JCAD SLC7A5 ZNF585B TICAM2 CCDC106 F2RL1 SELL EML6 TNF CACNA2D4 LOXL4 SIPA1L2 PEDS1-UBE2V1 TRABD2A BMAL2 BEND5 SV2C TSPAN5 PTX4 RAG1 BAIAP2 LITAF ADAMTS17 ABCA4 SACK1H SNX9 MOCS1 PMFBP1 GUCY1B1 ADD3 ITPKA IGFBP2 TMEM132E KLF3 VANGL2 DLC1 NSG1 PYGL CCDC152 SRXN1 OVCA2 CDIN1 LRP2 TPST2 TRPS1 CTSH ARID5B JAML MAT1A P4HA1 CD82 MYCN GGH PRSS2 ATP11A CFAP47 LRRN3 TRIM39-RPP21 CHD3 CEP70 TBX21 TXNDC5 ZBTB7C SMAD6 SAMTOR ZDHHC11 NOXO1 SLC14A1 CHFR SPIRE2 MAMDC2 TSHR MXD4

Column: Table3.xlsx-Supplementary_Table_1-Unnamed_1
Genes (805): FZD3 SELENOP BEND7 ZIC5 DDIT4 RASL10A OVCA2 DNAJC5G IL4R LFNG SLC7A5 RCBTB2 CCNI2 PAWR SRXN1 B4GALT2 INAFM2 STK32B SCN3A FCGR2A PEDS1-UBE2V1 SPNS2 WT1 KLF9 FAM156B VIPR2 IGFBP2 PCDHGB6 HPGD PYGO1 KRT73 ITGA4 CEP70 EXTL1 MNMIP1 C14orf132 FTL CYRIA TNFAIP2 DCLK2 RORA FAM131B TRABD2A DDX25 LRRD1 USP53 P2RY13 DENND2B NOXO1 GLDC KCNT1 TEX19 SLC44A4 CHURC1-FNTB B3GAT1 TNFRSF4 ZNF250 HYDIN ZNF516 GIPC1 LSAMP RYR1 SLC2A6 MOCS1 TBC1D3C FBF1 MYO18B HMGB2 GNA15 CD38 RGS17 PITX1 ZNF469 DUOXA1 KANK1 TXLNB PIK3AP1 GNA11 ZBTB7C CD82 RAI14 PTPRK CD8B DPYD LRP8 ABCG1 CNNM1 CDIN1 SAMTOR GPR176 GLCCI1 TANC1 SLC14A2 BEND6 BRSK2 CPXM1 CLIP3 ANKRD62 SLC4A4 OR10T2 GNG12 ADGRE2 AMOTL2 GALNT14 TET1 PMP22 SAT2 PLEKHG1 IGFBP7 TOM1L1 HMG20B ACVR2A PACSIN1 SLC44A1 ANKRD37 PHACTR2 KLHL29 NLRP3 SIX3 CRACD L3MBTL3 PGGHG ERVH48-1 MGAT3 FGD5 CAMK4 ANXA2R ZFHX3 KHDRBS3 PRDX1 VPS37D TRIM71 LGMN PRR5-ARHGAP8 P4HA1 GPR162 FYB1 BHLHE40 ABHD8 ATRNL1 SOX12 TFDP2 SHROOM3 GZMA DOCK3 TWIST1 RAG1 BAHCC1 KCNK17 NSMF TMSB10 PDGFA TRIB2 UMODL1 HSPA4L KIF13A PYCR1 PDIA4 PLXND1 CGNL1 PRTFDC1 PIK3R6 CCNE1 MKNK2 GSC ECM1 TTC7A PREX2 ANXA3 CTBP2 LSP1 ARID5B B4GALNT3 ZNF662 CTSG PGBD5 ELL2 AKAP3 FZD1 HRH1 GOLGA8O GPR153 HSPA6 PLEKHG3 NPTXR N4BP3 PLCH1 HPSE RPS27 NAT1 PLXNB2 PLAC8 SDK2 PEAK3 NR2F2 GPR146 SPSB3 PEX39 ALDH1A2 HSD11B2 WDR54 NPL TSHZ3 TUG1 PNMA3 PALM2AKAP2 FLT1 CCR9 MBOAT2 USP17L15 URB1 ZNF704 RGS16 TC2N NKX2-4 CRYM ESPN MTERF1 TCF4 ANKZF1 NPPC UGDH NLGN2 SMIM24 SSTR3 GABRB2 PDK1 EVPL TENT5C MBP CCN6 GGH CYP4F2 PBX2 CD1D SELL MCEMP1 TTLL11 CDKN1A TBC1D3E SAMSN1 DYNC2I1 S100A9 ATP2B1 SLC22A17 FILIP1 IL15RA PRSS2 CD93 JUP GSTM3 CBS SNX9 SYNC CPLX1 ASIC2 EIF2S3B TBC1D4 WNT10B TUBA4A CHST2 RAD9B RAP1GAP CCND2 PIK3R2 AP2A2 DHRS3 MLC1 SH3PXD2B HOXA11 CYP2J2 RAMACL ENO2 ZNF280D ABHD16B CACHD1 NKG7 NQO1 LIFR PCDH10 TMT1A TMEM132E POLR2J2 TRIM39-RPP21 LOXL4 PTPRJ CXADR ADD3 CCDC33 SPR MAT1A SACK1H CYP2U1 HK2 BEND5 RAB3A RAB33A OTULINL KMT5C FAM81A AFF2 SLC45A3 PPP3CA CERCAM RAB43 EEF1A2 CFAP53 PTX4 THRA BMP10 FILIP1L TMEM200B SPATA21 APBB2 BFSP2 GRIP1 TXNDC5 MED6 DGAT2 DOCK5 SEL1L3 ARHGAP42 YPEL4 F12 PRR22 SPRY2 INSR PPP2R5B BCAT1 NPAS2 CD4 ZNF395 TNIK SPART IL9R GPR17 TRARG1 MAP3K5 GAD1 MDFI PWP2 MAL CD28 SMAD6 GSDME HSPA1A CCND1 CDH12 ASNS PFN2 ABCA4 CSTA PSMA8 SBK1 MMP15 PFKFB4 EFHD1 RBM11 ARG2 PCDHAC1 SPIRE2 KIAA1549L IFI35 PERP RIPOR2 PRRG2 PARM1 PMFBP1 ZNF585B SPRY4 POF1B EPB41L1 PRDM16 SLC41A2 NIPAL2 EPHA1 KIF5A IGSF3 FAM162A S1PR3 CA11 CD1B CRISPLD1 NDRG4 PRF1 EPSTI1 TMEM92 DST HDAC9 TMEM54 BNIP3 WDFY3 CIDEB TEAD1 NRN1 F2RL1 DYSF HOXA13 CD1E IL17RE SNAPC3 VANGL2 SH3RF3 TMEM150C ETV1 IL21R PHLDB2 RNLS SCYL1 VDR PLEK DNAJC18 RIMBP2 MYCN BTBD2 IRX5 ARPP21 NUDT3 AKT3 TMCC2 PCOLCE2 GPR68 GALNT7 PFKFB3 SIX6 IRX3 BAIAP2 SH3TC1 TSHR SH3RF1 FAM117A ALCAM RGPD6 PTPRS SLC16A6 SCG2 YAP1 ERRFI1 PAGR1 ITGB8 C12orf75 ENPP1 PCDH12 TNFRSF8 KIAA1217 IFTAP COL6A2 RPP25 S100P HCAR1 TNF FXYD2 DSP CD9 GIMAP4 MAP3K21 BCL2L2-PABPN1 FKBP10 SNURF PRSS12 GIMAP8 AS3MT DAB2 ELFN2 ZDHHC11B H4C3 GOLGA6L4 PRKAR2B XBP1 ERICH5 PDE4C NHSL1 LTA TENT5A TPBG ABCB6 LRP2 DOCK4 RB1 SAMD12 THBS1 HES1 CHRNA3 C19orf38 B3GALT5 CR2 CACNA1I MCAM LONRF2 LHX2 SPIRE1 TRAT1 UBE2E2 BBS2 FHIT BCAN PKIA APOBEC3A GPR52 TMEM185B CPT1A HOXC13 ANXA2 TMPRSS3 ANKRD33B NINL TRIO AFDN CD83 ATP8B4 XKR9 C11orf21 SAMD13 AP1S2 CXCR3 ATP10D ABLIM1 CLU SAP30 NSG1 SGPP2 SIRPA ZDHHC11 BMAL2 BRME1 KDM3A EML5 NIFK FHOD3 P3H3 GTSF1 PBLD ZBTB46 SUSD4 ARHGEF25 ADM ZNF768 RNF208 ENTREP3 MISFA ADCY1 AUTS2 TSPEAR NRIP3 BCKDHA TPST2 ZC2HC1A CTSH CD34 LGR6 KCNQ3 TRPS1 RGMB POLR1B CORO7-PAM16 ACAA2 GSTA4 CST7 OSGIN1 NUGGC SELENON TMEM163 CERKL USP7 COCH BCHE SCARA3 ETV5 DGKG SLC29A4 NARF STEAP1 NPIPA8 FOXRED2 SPINK2 ADAMTS17 KSR2 CDK14 GAS6 ZNF354B TTC28 NRP1 URGCP-MRPS24 UPP1 NEURL1B PTCH1 ALDOC ASAP2 SOX1 SH3BGR CCL1 DPP10 CEP128 DLC1 MLLT3 GUCY1A1 SYT3 CHFR ITGB3 HDC CACNA1A LAYN RCOR2 PLXNB3 ZNF827 SLCO3A1 MPPED2 AVEN FJX1 VIL1 CACNA2D4 PYGL PCDH9 GLI3 ABCD1 TCP11L2 CLEC11A SEMA7A GPR27 TRIB1 NEDD9 SYT1 TLL1 SLC14A1 CYP11B1 CHD3 NPDC1 TLE1 TRIM54 FCHO2 SIPA1L2 EML6 IGF2BP2 ATP11A SPEF1 KLF3 ARHGAP29 JAML CD1C SPRED2 EIF1AY SHOX2 NYNRIN KBTBD8 MXI1 ZFY KIAA0319 PRKCH FAM107B MFAP3L ONECUT2 TSC22D3 TBC1D9 ZNF521 PKN3 TBX21 SLC5A2 TCHH ZNF629 ARHGEF12 P2RY14 XPNPEP2 PLAAT3 JMJD7 DBNDD1 NAALAD2 KLHL3 STAT5A PPFIA4 JAG1 CPS1 TFCP2 TNS1 JAKMIP1 PIM1 STRA6 LGALS1 ATF7IP2 MATK CD37 CCDC106 SEMA6B PECAM1 HOXB9 UBXN10 TCF7 CELSR1 MXD4 JCAD CEBPE SV2C SLC27A2 CD164 DPP4 ITPKA NGFR ARHGAP39 BLK RASSF8 ATP5IF1 FOXD1 ZNF697 CAPN12 CHAC1 FRMD6 PDE10A SMIM30 LAPTM4B KLHL35 EPHB4 CRYAB CFAP47 C1QTNF1 PPM1L EML1 FRMPD4 GUCY1B1 TLR9 DENND5A ZNF717 ZDHHC14 STEAP1B PLOD3 SCN3B RFX8 ZNF473 TUBA1C MAGEA4 CCDC152 TFAP2A SMAD7 DMBT1 DAAM2 INSIG1 BNIP3L FZD2 AMIGO3 KIFC3 TICAM2 GGTA1 TOM1L2 MEF2C POPDC1 SYNM PCDHB2 GCSAM DENND2D GPR171 ECRG4 RAG2 LITAF CD40LG C1RL CAMK2N1 LRRN3 DAPK1 POU3F2 ANK2 ZNF775 BOLA2 COL1A1 FAM171B QPRT MACIR NIBAN1 IGSF9B TNFSF14 TSPAN5 DLX3 MAGEA9B ZNF438 SCRG1 DUSP6 RBPMS2 MTURN EFNA3 TIMP2 ADARB1 CROT PRDM1 FCGBP AMPD3 FAM86B1 PDCD4 ALDH3A2 LACTB2 GPRIN3 MAMDC2 SMC1B PYHIN1 CLMN IGFBPL1 BSND GPT2 PEX5L PGBD3 PRKCE OGDHL SLC7A11 NKX3-2 KDM4B CCR6 CBFA2T3 TMEM132D NKX2-1
